Gene lists read by software from the paper's tables and supplementary files (Rummagene). Names were converted to human gene symbols, whatever the organism studied; row order is not kept.

Genes (119): AGT ANG ANGPT1 APOC2 APOE APP ARF1 ARPC5 AZGP1 B2M BMP4 CALM1 CCL11 CCL20 CCL28 CCL5 CD34 CDH1 CLEC2B CNTN3 COL11A1 COL1A1 COL1A2 COL4A1 COL4A4 COL4A6 COL6A2 CTHRC1 CXCL11 CXCL2 DKK1 DLL3 DSC2 EFNA1 EFNA5 EFNB1 EFNB2 EFNB3 FAT4 FGF11 FGF2 FLT3LG FN1 FST GDF11 GNAI2 GNAS GPC3 GPI HAS2 HBEGF HLA-A HSP90B1 HSPA1A HSPA4 ICOSLG IGF1 IL10 IL15 IL18 IL1RN INHBA INSL3 JAG1 L1CAM LAMA1 LAMA2 LAMA3 LAMA5 LAMB3 LAMC2 LAMC3 LGALS3BP LGALS9 LPL LTBP3 MDK MIF MMP1 MMP12 MMP7 MMP9 NID1 NRG1 PDGFB PI3 PLAU PSAP PSEN1 PTHLH PTN RLN2 RNASE2 RSPO3 RTN4 S100A10 S100B SCGB3A1 SFRP1 SLIT2 SOSTDC1 SPINK1 SPINT1 SPTBN2 TFPI TGFB2 TGFB3 THBS1 THBS2 TNC TNFSF13B TNFSF15 VCAN VEGFA VIM WNT2 WNT4 WNT5A WNT6
Column: 13073_2025_1457_MOESM2_ESM.xlsx-Supplementary_Table_S4-Differentially_upregulated_LR_interaction_in_TNBC_tissues

Genes (116): ACKR3 ADCY1 ADCY7 ADCYAP1R1 ADGRL1 ADRA2A ADRB2 AGER ALCAM AMFR AR ASGR1 BAMBI BMPR1A BMPR2 CCR2 CD151 CD1A CD3G CD44 CD47 CD74 CDH2 CHRM3 CNTNAP1 CXCR3 DCHS1 DDR1 DPP4 DSG1 DSG2 EGFR ENG EPHA4 EPHB2 EPHB6 ERBB2 ERBB3 F3 FGFR1 FGFR3 FGFR4 FLT3 FZD1 FZD2 FZD3 FZD4 FZD5 FZD6 FZD8 GPC1 GPC2 GPR37 GPR84 HMMR ICOS IFNAR1 IGF1R IL10RB IL17RC IL2RA IL2RB IL36R ITGA1 ITGA2 ITGA3 ITGA5 ITGA6 ITGAE ITGAV ITGB1 ITGB4 ITGB5 KLRF1 KREMEN2 LDLR LGR4 LGR6 LRP2 LRP5 LRP6 LSR MARCO MCAM NOTCH2 PDE1C PDGFRB PLAUR PLD1 PLD2 PTH1R PTH2R PTPRA PTPRG PTPRZ1 RAMP3 RHBDL2 S1PR1 SDC1 SDC2 SDC4 SELL SORL1 SORT1 ST14 TFRC TIE1 TLR2 TLR4 TNFRSF19 TNFRSF25 TRPV6 TSPAN12 TYRO3 VANGL2 VIPR1
Column: 13073_2025_1457_MOESM2_ESM.xlsx-Supplementary_Table_S4-Unnamed_1

Genes (29): ADAM12 C3 CCL26 COL16A1 COL18A1 COL1A1 COL3A1 COL5A1 COL6A1 COL6A2 COL6A3 CXCL12 FBN1 FGF2 GDF9 GPC3 GSTP1 HMGB1 LAMA2 LAMB2 LIPH LUM MFAP5 NID1 S100A4 SEMA4A TGFB1 TGM2 VWF
Column: 13073_2025_1457_MOESM2_ESM.xlsx-Supplementary_Table_S4-Differentially_upregulated_LR_interaction_in_ER_tissues

Genes (16): ACKR3 BMPR1A BMPR1B CCR2 CD81 CXCR4 EGFR ITGB1 LPAR2 NOTCH1 PLXNB2 RPSA SDC1 SDC2 SIRPA TBXA2R
Column: 13073_2025_1457_MOESM2_ESM.xlsx-Supplementary_Table_S4-Unnamed_7

Paper: PMC11963362 (part 2 of 2)
